Paper: PMC5378179
Source: Rummagene, which extracts columns of genes from supplementary tables. Genes are given as human symbols even where the study used another organism, and not in the table's order.

Column: supp_gr.213546.116_Supplemental_Table_S4.xlsx-Supp_Table_S4-Gene
Caption: Supplemental Material
Genes (8): BRAF, KRAS, MAP2K1, NRAS, MAP2K2, RAF1, HRAS, EGFR

Column: supp_gr.213546.116_Supplemental_Table_S5.xlsx-Supp_Table_S5-gene_name
Caption: Supplemental Material
Genes (5): PER1, BRAF, MAP2K1, KRAS, NRAS

Column: supp_gr.213546.116_Supplemental_Table_S7.xlsx-Supp_Table_S7-Gene
Caption: Supplemental Material
Genes (34): CDK4, DDR2, BRAF, MAP2K2, MAP2K1, KRAS, JAK2, FGFR2, ERBB4, EGFR, SMO, ALK, FGFR3, GNA11, MTOR, KIT, JAK1, AR, HRAS, AKT1, ERBB2, JAK3, ERBB3, ESR1, IDH2, CTNNB1, RAF1, NRAS, IDH1, PDGFRA, RET, GNAQ, PIK3CA, MET

Column: supp_gr.213546.116_Supplemental_Table_S1.xlsx-Supp_Table_S1-Resistance_Gene
Caption: Supplemental Material
Genes (10): ABL1, NRAS, ALK, EGFR, AKT1, RAC1, KRAS, AKT3, NF1, BRAF
